Paper: PMC12475854
Source: Rummagene, which extracts columns of genes from supplementary tables. Genes are given as human symbols even where the study used another organism, and not in the table's order.

Column: mmc2.xlsx-Table_S4-Top_90_Kinase_Predictions_from_PhosoPhoSite_Plus_From_highest_percentile_to_lowest_left_to_right
Genes (35): AAK1 BCKDK BRAF CAMKK2 CDC7 CDK16 CDK19 CDK2 CDK3 CSNK2A1 GAK GSK3A GSK3B MAP2K1 MAP2K2 MAP3K6 MAPK10 MAPK7 MAPK8 MARK4 MINK1 MTOR MYO3B NEK6 PLK2 PRKDC STK11 TBK1 TGFBR1 TP53RK TRPM6 TTK UHMK1 VRK1 VRK2

Column: mmc2.xlsx-Table_S4-Unnamed_19
Genes (42): AAK1 ATR BMP2K CAMKK2 CDK1 CDK14 CDK17 CDK3 CDK5 CDK7 CDK8 CSNK2A2 EEF2K GRK3 HIPK4 LRRK2 MAP2K1 MAP2K2 MAP3K5 MAP4K4 MAPK10 MAPK11 MAPK15 MAPK8 MAPK9 MARK3 MARK4 MOS MTOR NEK1 NEK3 NLK OSR1 PBK PINK1 STK11 TP53RK TRPM7 TTK UHMK1 VRK1 VRK2

Column: mmc2.xlsx-Table_S4-Unnamed_20
Genes (55): AAK1 ACVR1 BMP2K BUB1 CAMK2G CAMKK1 CAMKK2 CDC7 CDK13 CDK17 CDK18 CDK19 CDK2 CDK5 CDK9 GRK1 GRK2 GRK5 GSK3A GSK3B IRAK1 MAP2K1 MAP2K2 MAP3K10 MAP3K15 MAP3K2 MAP3K6 MAPK1 MAPK11 MAPK8 MAPK9 MARK2 MARK4 MTOR MYO3A MYO3B NEK1 NEK4 NEK5 NIM1K NLK OSR1 PBK SIK3 SMG1 STK11 STK3 TLK2 TNIK TP53RK TRPM6 TTK UHMK1 VRK1 VRK2

Column: mmc2.xlsx-Table_S4-Unnamed_21
Genes (48): AAK1 ACVR1B ATM BMP2K BRAF CAMKK1 CAMKK2 CDK18 CDK5 CDK7 CDK9 CHUK GAK GCK GRK6 GRK7 HIPK4 LRRK2 MAP2K2 MAP3K2 MAP3K6 MAPK1 MAPK10 MAPK3 MAPK7 MAPK8 MARK2 MARK4 MTOR MYO3A MYO3B NEK1 NEK11 NEK3 NEK4 NEK6 NEK8 OSR1 PBK PINK1 PLK3 SLK SMG1 SRPK1 STK3 UHMK1 VRK1 VRK2

Column: mmc2.xlsx-Table_S4-Unnamed_22
Genes (48): AAK1 ACVR1B BCKDK BRAF BUB1 CAMK2D CAMKK2 CDK1 CDK12 CDK18 CDK19 CDK2 CDK7 CDK8 GRK1 GRK2 GRK5 LRRK2 MAP2K2 MAP3K15 MAP3K5 MAPK1 MAPK10 MAPK11 MAPK15 MAPK9 MARK3 MASTL MINK1 MOS MYO3A MYO3B NEK1 NEK3 NEK7 OSR1 PINK1 RIPK3 SIK3 STK10 STK11 TGFBR2 TLK1 TLK2 TNIK TTK ULK2 VRK2

Column: mmc2.xlsx-Table_S4-Unnamed_23
Genes (52): ACVR1 BMP2K BRAF CAMKK1 CAMKK2 CDC7 CDK1 CDK16 CDK17 CDK19 CDK2 CDK5 CDK7 CDK8 CDK9 CHUK EEF2K EIF2AK1 GAK GCK GSK3A HIPK2 LRRK2 MAP2K1 MAP2K2 MAP3K2 MAPK10 MAPK11 MAPK8 MAPK9 MARK2 MST1 MYO3A NEK1 NEK3 NEK4 OSR1 PBK PLK1 PLK2 SMG1 STK11 STK3 STK32B STK38L TGFBR2 TNIK TRPM6 TRPM7 TTK UHMK1 VRK2

Column: mmc2.xlsx-Table_S4-Unnamed_24
Genes (56): AAK1 BMP2K BMPR1A CAMK2B CAMKK1 CAMKK2 CDC7 CDK13 CDK18 CDK2 CDK6 CDK8 CDK9 CDKL5 CLK1 CLK2 CLK4 DYRK4 GAK GRK6 HUNK IKBKE LRRK2 MAP2K2 MAP2K5 MAP3K1 MAP3K15 MAP3K5 MAP3K6 MAP4K5 MAPK10 MAPK11 MAPK9 MARK1 MARK3 MINK1 MOS MST1 MTOR NEK1 NEK4 NEK5 NLK PBK RIPK4 SMG1 STK25 STK3 TAOK2 TLK2 TNIK TRPM6 TTBK2 TTK UHMK1 VRK2

Column: mmc2.xlsx-Table_S4-Unnamed_25
Genes (45): AAK1 ACVR2B ATM BMP2K BUB1 CAMKK1 CAMKK2 CDK12 CDK14 CDK18 CDK19 CDK3 CDK7 CDK8 CDK9 DYRK2 EEF2K FAM20C GRK1 HIPK3 IKBKE LRRK2 MAP2K1 MAP2K2 MAP3K11 MAP4K4 MAPK10 MAPK3 MAPK7 MAPK9 MST1 MYO3B NEK1 NEK5 NLK OSR1 PBK SMG1 STK11 TAOK2 TP53RK TRPM7 TTK UHMK1 VRK2

Column: mmc2.xlsx-Table_S4-Unnamed_26
Genes (56): AAK1 ATM ATR BMPR1B CAMK2B CAMKK1 CAMKK2 CDK13 CDK18 CDK19 CDK3 CDK5 CDK6 CDK7 CDK8 CLK1 DYRK4 EEF2K EIF2AK3 ERN1 GAK GCK GRK6 GSK3A HUNK LRRK2 MAK MAP2K2 MAP3K2 MAP3K5 MAP3K6 MAP4K4 MAPK10 MAPK11 MAPK3 MAPK7 MAPK8 MINK1 MTOR MYO3A NEK1 NEK3 NEK4 NEK6 OSR1 PBK PINK1 PRKCB RAF1 STK11 STK3 STK32B TRPM6 TRPM7 TTBK1 UHMK1

Column: mmc2.xlsx-Table_S4-Unnamed_27
Genes (56): AAK1 ACVR2B BMP2K BMPR1A BRAF CAMKK1 CAMKK2 CDK10 CDK12 CDK13 CDK18 CDK19 CDK4 CDK8 CDK9 CLK3 CSNK2A1 ERN1 GCK GRK4 GSK3B HIPK2 HIPK3 LATS2 MAP2K1 MAP2K5 MAP3K1 MAP3K15 MAP3K2 MAP3K5 MAP3K6 MAP4K1 MAP4K5 MAPK8 MAPK9 MARK1 MARK2 MINK1 MOK MST1 MYO3A MYO3B NEK3 PBK PLK4 PRKD1 PRKDC RIPK2 SMG1 STK11 STK25 STK3 TGFBR1 TP53RK TRPM6 VRK2

Column: mmc2.xlsx-Table_S4-Unnamed_28
Genes (57): AAK1 ACVR1 ACVR1B ACVR2B BMPR1A BUB1 CAMKK1 CAMKK2 CDK1 CDK13 CDK16 CDK18 CDK2 CDK7 CDK8 CDK9 CLK3 CLK4 CSNK2A2 DYRK2 EEF2K EIF2AK1 EIF2AK2 GCK GRK1 GRK2 GRK7 GSK3A HASPIN HIPK3 HIPK4 MAP2K1 MAP2K2 MAP3K10 MAP3K20 MAP3K5 MAP4K5 MAPK1 MAPK11 MAPK3 MAPK7 MAPK8 MARK1 MARK2 MINK1 MOK MYO3A MYO3B NLK PBK STK11 STK32C TBK1 TP53RK TSSK6 VRK1 VRK2

Column: mmc2.xlsx-Table_S4-Unnamed_29
Genes (58): AAK1 ACVR1 ACVR1B BMP2K BMPR1A CAMK2B CAMK2G CAMKK2 CDK13 CDK14 CDK16 CDK17 CDK18 CDK2 CDK6 CDK9 CLK2 DYRK1A DYRK2 DYRK4 EIF2AK4 FAM20C GRK3 GSK3A HASPIN HIPK3 HIPK4 IKBKE MAP2K1 MAP2K2 MAP3K5 MAP4K5 MAPK10 MAPK11 MAPK3 MAPK7 MAPK8 MARK2 MST1 MYO3A MYO3B NEK1 NEK11 NEK5 NUAK1 PBK PINK1 PLK3 SIK3 SLK STK11 STK25 STK3 STK32B TGFBR2 TP53RK TTBK1 UHMK1

Column: mmc2.xlsx-Table_S4-Unnamed_30
Genes (55): BMPR1B BRAF BRSK2 CAMKK1 CDK12 CDK13 CDK17 CDK18 CDK19 CDK5 CDK8 CDK9 CHUK CLK2 CSNK2A1 DYRK1B EIF2AK1 EIF2AK2 GAK GCK GRK1 GRK5 GSK3A GSK3B HUNK LRRK2 MAP2K1 MAP2K5 MAP3K1 MAP3K21 MAP3K3 MAP3K5 MAP3K6 MAP4K5 MAPK10 MAPK3 MOK NEK1 NIM1K NLK OSR1 PASK PBK PINK1 PLK4 SIK3 SRPK2 STK11 STK25 TBK1 TNIK TP53RK TSSK6 TTK VRK2

Column: mmc2.xlsx-Table_S4-Unnamed_31
Genes (61): ACVR1B BMPR1A BMPR2 BRAF BRSK1 BUB1 CAMK2D CAMK2G CDC7 CDK17 CDK19 CDK2 CDK3 CDK4 CDK6 CDK9 CLK2 CLK4 DSTYK EEF2K EIF2AK3 EIF2AK4 GRK7 GSK3B HIPK3 LATS2 LRRK2 MAP2K1 MAP2K5 MAP3K10 MAP3K11 MAP3K15 MAP3K5 MAP3K6 MAP4K1 MAP4K4 MAP4K5 MAPK1 MAPK11 MAPK7 MAPK8 MAPKAPK5 MINK1 MTOR MYO3B NEK11 NEK3 NEK5 PIM3 PINK1 PLK1 PRKD1 PRKDC SRPK3 STK25 TAOK2 TNIK TRPM6 TTK ULK1 VRK2

Column: mmc2.xlsx-Table_S4-Unnamed_32
Genes (60): AAK1 ACVR2A BCKDK BMP2K BMPR2 CAMK2A CAMKK1 CDK12 CDK13 CDK16 CDK17 CDK18 CDK2 CDK3 CDK4 CDK7 CDK8 CILK1 CLK1 CSNK2A2 DYRK2 DYRK3 DYRK4 EEF2K EIF2AK3 GAK GCK GSK3B HASPIN LRRK2 MAP2K2 MAP2K5 MAP3K11 MAP3K19 MAP3K5 MAP3K9 MAP4K5 MAPK10 MAPK3 MAPK8 MAPK9 MINK1 MYO3A NEK3 NEK4 NEK5 NEK8 OSR1 PASK PBK PLK3 STK11 STK25 STK3 TGFBR1 TLK1 TLK2 TTK UHMK1 ULK1

Column: mmc2.xlsx-Table_S4-Unnamed_33
Genes (60): ACVR1B BMP2K CAMK2A CDC7 CDK12 CDK13 CDK17 CDK18 CDK8 CDK9 CSNK2A1 DYRK1B DYRK2 EEF2K EIF2AK3 FAM20C GCK GRK2 GRK6 GSK3A HIPK3 HIPK4 IKBKB IRAK4 LRRK2 MAP2K1 MAP2K5 MAP3K1 MAP3K20 MAP3K5 MAP4K5 MAPK7 MAPK9 MAPKAPK2 MARK3 MINK1 MOK MST1 MTOR MYO3B NEK1 NEK6 NUAK2 OSR1 PBK PLK2 PRKD2 PRKDC SLK SRPK2 STK11 TAOK2 TP53RK TRPM6 TSSK1B TTK UHMK1 ULK2 VRK1 VRK2

Column: mmc2.xlsx-Table_S4-Unnamed_34
Genes (63): AAK1 ACVR1 ACVR1B ACVR2A CDK10 CDK13 CDK14 CDK18 CDK2 CDK3 CDK4 CDK5 CDK6 CDK7 CHUK CSNK2A2 DYRK2 GAK GSK3B HIPK1 HUNK IRAK4 MAK MAP2K2 MAP3K5 MAP3K6 MAP4K5 MAPK10 MAPK11 MAPK15 MAPK3 MAPK7 MAPK9 MARK2 MASTL MOS MST1 MTOR MYO3B NEK1 NEK11 NEK3 NEK4 NIM1K OSR1 PLK2 PLK3 PRKDC RIPK2 SMG1 SRPK1 STK10 STK11 STK25 STK3 TAOK2 TGFBR2 TNIK TP53RK TRPM6 TTK UHMK1 VRK2

Column: mmc2.xlsx-Table_S4-Unnamed_35
Genes (64): AAK1 ACVR2B ATM BMPR1B BRAF CAMKK2 CDK1 CDK12 CDK13 CDK14 CDK16 CDK18 CDK19 CDKL5 CILK1 CLK1 CLK3 CSNK2A2 DYRK2 DYRK3 DYRK4 FAM20C GAK GRK1 GRK2 GRK4 GRK5 GSK3A HASPIN HIPK2 HIPK3 LATS1 LRRK2 MAK MAP2K5 MAP3K15 MAP3K6 MAP3K9 MAP4K1 MAP4K4 MAPK3 MAPK7 MAPK9 MARK2 MASTL MST1 MYO3A MYO3B NEK11 NEK3 NEK5 NLK OSR1 PDK1 PLK1 PRKCA PRKD1 SRPK1 TGFBR2 TNIK TRPM6 TTBK1 UHMK1 WNK3

Column: mmc2.xlsx-Table_S4-Unnamed_36
Genes (52): ACVR1B BCKDK BMPR1A CAMKK1 CAMKK2 CDK10 CDK12 CDK17 CDK4 CDK5 CDK7 CDK9 CHUK CLK2 CSNK2A2 DYRK1B DYRK3 EEF2K GAK GCK GRK4 GRK5 GRK7 HIPK2 LRRK2 MAK MAP3K1 MAP3K11 MAP3K2 MAP3K5 MAP3K6 MAP4K1 MAP4K4 MAPK11 MAPK7 MASTL MINK1 MST1 MYO3B NEK1 NEK8 PBK PDK1 PRKDC STK24 STK3 TAOK2 TGFBR1 TNIK ULK2 VRK1 VRK2

Column: mmc2.xlsx-Table_S4-Unnamed_37
Genes (57): AAK1 ACVR2B BMPR1B BMPR2 BRAF BRSK2 CAMK2A CAMKK1 CDK13 CDK14 CDK16 CDK17 CDK19 CDK2 CDK3 CDK5 CDK8 CDK9 CILK1 CLK4 EIF2AK3 GRK3 GRK4 GSK3B LRRK2 MAP2K1 MAP2K2 MAP3K1 MAP3K10 MAP3K15 MAP3K19 MAP3K2 MAP3K20 MAP3K5 MAP3K6 MAP4K1 MAP4K4 MAPK3 MAPK9 MINK1 MST1 MYO3A NEK4 NLK OSR1 PBK PINK1 PLK2 PLK3 STK11 STK24 STK25 STK3 TNIK TRPM6 VRK1 VRK2

Column: mmc2.xlsx-Table_S4-Unnamed_38
Genes (43): AAK1 ACVR2B BMPR1B CAMK2D CAMKK1 CDK10 CDK12 CDK13 CDK18 CDK4 CDK6 CDK7 CDK8 CDK9 CHUK CLK2 DYRK1A DYRK4 EEF2K ERN1 GCK GSK3A LRRK2 MAP2K1 MAP3K3 MAP4K4 MAP4K5 MAPK11 MAPK7 MOK NEK1 NEK3 NEK7 PDK1 PLK2 SIK2 STK11 STK3 TLK1 TNIK ULK2 VRK1 VRK2

Column: mmc2.xlsx-Table_S4-Unnamed_39
Genes (42): BMPR2 CAMKK2 CDK12 CDK13 CDK4 CDK6 CDK8 CDK9 DYRK2 GAK GRK4 GRK6 HIPK3 HIPK4 MAP2K1 MAP3K10 MAP3K15 MAP3K2 MAP3K5 MAP4K1 MAP4K4 MAPK1 MAPK10 MAPK11 MAPK3 MAPK9 MARK2 MINK1 MST1 MYO3A NEK1 NEK5 NEK9 OSR1 PASK PINK1 PRKG1 RIPK4 SLK STK10 VRK1 VRK2

Column: mmc2.xlsx-Table_S4-Unnamed_40
Genes (36): ACVR2A BMP2K CDK1 CDK10 CDK16 CDK5 CHUK CILK1 CLK1 DYRK4 FAM20C GRK3 GSK3A HIPK2 LRRK2 MAK MAP2K2 MAP2K5 MAP3K11 MAP3K3 MAP3K5 MAP4K4 MAPK1 MAPK15 MAPKAPK2 MYO3A NEK4 NEK9 PINK1 PRKCB STK10 STK3 TNIK TRPM6 TSSK6 ULK1

Column: mmc2.xlsx-Table_S4-Unnamed_41
Genes (35): ACVR2A ACVR2B BCKDK BRAF CAMKK1 CAMKK2 CDK12 CDK14 CDK3 CDK7 CDKL5 CHUK CILK1 CIT DYRK2 EEF2K EIF2AK1 GSK3A HIPK2 HIPK4 IRAK1 MAP3K2 MAP4K4 MAP4K5 MAPK15 MYO3A MYO3B OSR1 PIM3 PRKCG SRPK2 STK25 STK26 TRPM6 TSSK1B

Column: mmc2.xlsx-Table_S4-Unnamed_42
Genes (35): BRAF CAMK2B CAMKK1 CDK3 CDK4 CDK8 CLK3 DYRK1A DYRK3 DYRK4 EEF2K EIF2AK2 GAK GRK4 GRK6 HIPK1 MAP3K2 MAP3K5 MAP3K6 MAP4K1 MAP4K4 MAPK1 MTOR MYO3B NEK2 NEK9 OSR1 PASK PRKD2 RIPK2 SMG1 STK3 TNIK TP53RK TTK

Column: mmc2.xlsx-Table_S4-Unnamed_43
Genes (31): AAK1 BMPR2 CAMK2G CDK1 CLK3 EIF2AK3 GRK2 GRK7 HIPK1 IKBKB MAP3K11 MAP3K15 MAP3K3 MAP3K5 MAP4K4 MAP4K5 MAPK15 MTOR MYO3A NEK11 NEK5 NLK OSR1 PBK STK25 STK32B TNIK TTK VRK1 VRK2 WNK3

Column: mmc2.xlsx-Table_S4-Unnamed_44
Genes (35): ACVR1B ATM CAMK2G CDK13 CDK4 CDK5 CHUK CSNK2A2 DYRK1A DYRK1B DYRK4 GCK GSK3A HIPK3 IKBKE MAP2K2 MAP3K1 MAP3K5 MAPK1 MAPK15 MYO3A MYO3B NEK11 NEK4 NEK6 NEK8 PLK3 RIPK2 STK25 STK3 TBK1 TSSK2 ULK1 VRK1 VRK2

Column: mmc2.xlsx-Table_S4-Unnamed_45
Genes (28): ACVR2B BMPR2 CDK13 CDK14 CDK3 CDKL5 CLK2 GAK GCK GSK3B HIPK2 LRRK2 MAK MAP2K5 MAP3K11 MAP3K15 MAP4K4 MAPK11 MINK1 MST1 PBK PRKCB RIPK4 TAOK2 TGFBR1 TNIK TTBK1 WNK3

Column: mmc2.xlsx-Table_S4-Unnamed_46
Genes (30): ACVR2A ACVR2B BMP2K BMPR2 CAMKK1 CDK12 CDK14 CDK5 CDK7 CIT CLK1 DYRK3 EIF2AK2 EIF2AK3 GRK3 GRK5 LRRK2 MAPK1 MAPK11 MAPK7 NEK1 NEK5 NEK9 PBK PLK2 SLK STK11 STK24 TAOK2 TTBK1

Column: mmc2.xlsx-Table_S4-Unnamed_47
Genes (28): AAK1 ACVR1B CDK10 CDK13 CDK18 CDK3 CLK3 CSNK2A2 DYRK1B GRK2 GSK3A MAP2K1 MAP2K5 MAP3K21 MAP4K1 MAP4K5 MST1 NEK5 NLK PAK4 PRKG1 RAF1 TAOK2 TLK1 TP53RK TRPM7 UHMK1 VRK1

Column: mmc2.xlsx-Table_S4-Unnamed_48
Genes (29): ACVR2A CDC7 CDK1 CDK16 CDK2 CDK6 CDK7 CLK3 DYRK2 DYRK3 EEF2K FAM20C HIPK3 LRRK2 MAP3K10 MAP3K5 MAP3K6 MAP4K4 MAPK11 MAPK3 MOK MYO3A NEK1 NLK OSR1 SLK STK25 STK32B TTK

Column: mmc2.xlsx-Table_S4-Unnamed_49
Genes (25): ATM BMPR2 CAMK2A CDK10 CDK12 CDK13 CDK4 CDK5 CHUK CLK3 DYRK1A HIPK1 HIPK4 LATS2 MAP3K3 MAP3K5 MAPK1 MAPK10 MAPK15 NEK1 PDK1 PRKCG PRKD1 STK25 STK38L

Column: mmc2.xlsx-Table_S4-Unnamed_50
Genes (24): CAMK2B CDK4 CDK6 CHEK1 DYRK1A ERN1 HIPK2 IKBKB LRRK2 MAP2K5 MAP3K15 MAP3K5 MAP4K1 MINK1 MOK MST1 MTOR NEK7 PLK4 SRPK3 STK11 STK24 STK32B UHMK1

Column: mmc2.xlsx-Table_S4-Unnamed_51
Genes (23): AAK1 CDK16 CDK3 CDK4 CDK7 CDKL5 CILK1 GCK HIPK2 IKBKB IRAK4 LATS1 MAP3K19 MAP4K1 MAP4K4 MAPK15 MAPK3 MARK4 MOK SRPK3 STK25 STK3 TP53RK

Column: mmc2.xlsx-Table_S4-Unnamed_52
Genes (23): CAMKK2 CDK16 CDK5 CDKL1 CSNK2A1 DYRK1A GSK3B HIPK3 MAP3K15 MAP3K21 MAP3K3 MAP4K4 MAP4K5 MAPK7 MST1 NEK6 NEK8 OSR1 PLK1 SRPK3 STK24 STK32B TTK

Column: mmc2.xlsx-Table_S4-Unnamed_53
Genes (17): BCKDK CDK16 CDK6 EEF2K GRK1 LRRK2 MAP3K1 MAP3K10 MAP3K3 MAP3K6 MAPK7 MTOR PAK5 TAOK2 TNIK TP53RK VRK2

Column: mmc2.xlsx-Table_S4-Unnamed_54
Genes (14): CAMKK2 CDK10 CDK17 CDK9 DYRK3 HIPK1 HUNK MAP3K1 MARK1 NEK6 NLK STK10 STK25 VRK2

Column: mmc2.xlsx-Table_S4-Unnamed_55
Genes (18): CDK5 CDK9 CDKL1 DYRK2 EEF2K HIPK2 IRAK4 MAP3K15 MAP3K19 MAP3K6 MAP4K5 MAPK15 NEK3 OSR1 PRKCA SLK TRPM6 VRK2

Column: mmc2.xlsx-Table_S4-Unnamed_56
Genes (20): AAK1 BCKDK BMP2K CAMK2A CDK16 CDKL5 DYRK1A GSK3B MAP2K2 MAP3K20 MAP3K21 MAP4K5 MAPK15 NEK11 SBK1 STK10 STK24 TGFBR2 TNIK ULK2

Column: mmc2.xlsx-Table_S4-Unnamed_57
Genes (16): CDK1 EIF2AK1 MAK MAP2K1 MAP3K5 MAP4K4 MAPK9 MARK2 NEK3 NEK4 NEK6 NEK7 NEK8 STK11 TGFBR2 TTK

Column: mmc2.xlsx-Table_S4-Unnamed_58
Genes (16): BMP2K CDK1 CDK9 DYRK2 DYRK4 EIF2AK2 GRK5 MAP3K1 MAPK1 MAPK7 MINK1 MYO3A PLK4 PRKDC TAOK2 TNIK

Column: mmc2.xlsx-Table_S4-Unnamed_59
Genes (16): ATR CDK10 CDK9 FAM20C MAP3K15 MAP3K2 MAP3K5 MAP3K6 MYO3A NEK5 NEK8 PDK1 SBK1 TAOK2 TGFBR1 TNIK

Column: mmc2.xlsx-Table_S4-Unnamed_60
Genes (18): CDK16 CILK1 CLK1 DYRK4 GCK HASPIN HIPK1 MAP3K5 MAP3K9 MINK1 MYO3B NEK11 NEK3 NEK4 PDK1 STK11 TTBK2 VRK1

Column: mmc2.xlsx-Table_S4-Unnamed_61
Genes (16): BMP2K CDK19 EEF2K GCK MAP2K5 MAP3K11 MAPKAPK5 MYO3B NEK8 PDK1 SLK TBK1 UHMK1 ULK1 VRK1 VRK2

Column: mmc2.xlsx-Table_S4-Unnamed_62
Genes (13): AAK1 ACVR1 BMP2K BRAF CDK14 CDK6 GAK MAP2K5 MAP3K15 MAP4K4 MAP4K5 ROCK1 TAOK2

Column: mmc2.xlsx-Table_S4-Unnamed_63
Genes (12): BMPR2 CDK3 HIPK4 MAP3K1 MAP3K15 MAP3K5 MAP4K5 MOK NEK4 PINK1 STK3 VRK1

Column: mmc2.xlsx-Table_S4-Unnamed_64
Genes (11): CDK12 DSTYK DYRK2 LRRK2 MAP3K1 MAP3K19 MYO3B NEK11 PRKG2 UHMK1 VRK2

Column: mmc2.xlsx-Table_S4-Unnamed_65
Genes (10): DYRK1B HIPK1 LRRK2 MAP2K5 MAP3K20 MAP3K5 MAPK1 NEK6 OSR1 STK32B

Column: mmc2.xlsx-Table_S4-Unnamed_66
Genes (12): AAK1 ACVR2A CDK12 DYRK4 EEF2K HIPK4 MAP3K11 MAP3K2 MAP3K20 MAP3K21 MYO3A RIPK1

Column: mmc2.xlsx-Table_S4-Unnamed_67
Genes (8): BCKDK CAMKK1 HIPK1 MAP3K19 MAP3K6 MAPK3 MOK NLK

Column: mmc2.xlsx-Table_S4-Unnamed_68
Genes (6): CDK9 PBK PRKCG SLK STK24 STK33

Column: mmc2.xlsx-Table_S4-Unnamed_69
Genes (9): DYRK1B EEF2K GRK3 HASPIN HIPK4 MARK3 MINK1 PRKDC ULK2

Column: mmc2.xlsx-Table_S4-Unnamed_70
Genes (9): ATR CDK8 IKBKB MAP3K3 MAP4K1 MAP4K5 MST1 NLK WNK3

Column: mmc2.xlsx-Table_S4-Unnamed_71
Genes (6): GRK4 MAP3K10 MAP3K9 MARK3 STK11 TNIK

Column: mmc2.xlsx-Table_S4-Unnamed_72
Genes (7): GSK3A MARK4 MYO3A PASK TTBK2 UHMK1 VRK2

Column: mmc2.xlsx-Table_S4-Unnamed_73
Genes (6): CDKL1 GRK7 HASPIN NEK5 PDK1 UHMK1

Column: mmc2.xlsx-Table_S4-Unnamed_74
Genes (6): MAP3K2 MAP4K4 MTOR NEK4 PRKCA TAOK2

Column: mmc2.xlsx-Table_S4-Unnamed_75
Genes (6): IKBKB IKBKE MAP3K20 MYO3B STK3 TTK

Column: mmc2.xlsx-Table_S4-Unnamed_76
Genes (7): LATS1 MAPK10 OSR1 PRKCD STK10 STK24 TNIK

Column: mmc2.xlsx-Table_S4-Unnamed_77
Genes (7): BCKDK BMPR1B HASPIN MAPK8 MOK NEK2 WNK4

Column: mmc2.xlsx-Table_S4-Unnamed_78
Genes (6): ACVR2B CDKL1 MAP4K1 MST1 TNIK VRK1

Column: mmc2.xlsx-Table_S4-Unnamed_79
Genes (5): DYRK1A HUNK PRKCB RIPK3 STK24

Column: mmc2.xlsx-Table_S4-Unnamed_81
Genes (6): MAP2K5 MAP3K21 MINK1 NEK9 TRPM6 TRPM7

Column: mmc2.xlsx-Table_S4-Unnamed_82
Genes (5): BUB1 HIPK4 MASTL PRKCI SRPK2

Column: mmc2.xlsx-Table_S4-Unnamed_83
Genes (5): DYRK2 HASPIN MYO3B NIM1K TAOK2
